Paper: PMC12048288
Source: Rummagene, which extracts columns of genes from supplementary tables. Genes are given as human symbols even where the study used another organism, and not in the table's order.

Column: v1.xml-Table_2-Gene_symbol
Genes (35): PFDN2, AEBP1, HSD17B8, CD226, PDE10A, TBC1D1, CCDC3, PCID2, TPD52L1, SYNM, FKBP11, VAMP1, RNF24, NFIB, ELL, NAPG, SLCO4A1, M6PR, SST, RASSF9, GEM, ANKRD20A1, CRYZL1, TMEM158, TPST1, POLR2G, HOPX, MCL1, CHD2, PCK2, WIF1, GNRH1, ATF7IP2, UBR7, PNRC1
